Paper: PMC7690377
Source: Rummagene, which extracts columns of genes from supplementary tables. Genes are given as human symbols even where the study used another organism, and not in the table's order.

Column: pharmaceutics-12-01002.nxml--Formulation; pharmaceutics-12-01002.nxml--Formulations
Caption: was evaluated using a Plastiape® RS00 high-resistance DPI and NGI apparatus. Figure 4 and **Table 2**  Aerosol performance of TFF remdesivir powders using a Plastiape® RS00 high-resistance DPI at a flow rate of 60 L/min (n = 3). (MMAD, mass median aerodynamic diameter; GSD, geometric standard deviation; FPF, fine particle fraction; EF, emitted fraction)F1F2F3F4F5F6F7F8F9F10F11F12F13F14F15F16F17F18F19F20
Genes (11): F10, F9, F2, F8, F11, F12, F3, F5, ATP5PF, F7, MAMLD1
